Gene lists read by software from the paper's tables and supplementary files (Rummagene). Names were converted to human gene symbols, whatever the organism studied; row order is not kept.

Genes (15): AGXT2, ALDH1A1, AQP4, GRM3, IGFBP7, ITPR2, NNAT, RANBP3L, SLC1A2, SLC1A3, SLC38A3, SLC38A5, SOX9, TMSB15A, TOP2A
Column: fnmol-14-827370.nxml--Unnamed_2
Caption: others to evaluate the involvement of astrocytes in the GABAergic system (Figure 4 and **Table 3**)  Effect of preterm birth on the expression of astrocyte-associated genes in the BA10 of male and female infants determined by qRT-PCR (comparative study)Protein symbolTMSB15AH3.1NNATTOP2AFGFR3 (CD333)AGXT2ALDH1SOX9RANBP3LIGFBP7CXA1CXB6EAAT2EAAT1SNAT3SNAT5XCTITPR2AQP4GRM3

Paper: PMC8852329
